Source: Rummagene, which extracts columns of genes from supplementary tables. Genes are given as human symbols even where the study used another organism, and not in the table's order.

Genes (5): ACKR2, DIO2, DIO3, MAB21L3, UBA7
Column: molecules-27-06307.nxml--Compound
Caption: Additionally, we predicted the ADMET characteristics for each designed compound. **Table 3**  In silico ADMET prediction and synthetic accessibility values of designed IRAK4 inhibitorsTPSA (in %)D1D2D3D4D5D6D7D8

Paper: PMC9570937
